Paper: PMC6991634
Gene lists read by software from the paper's tables and supplementary files (Rummagene). Names were converted to human gene symbols, whatever the organism studied; row order is not kept.

Column: JCMM-24-1713.nxml--Gene
Caption: of DF. After normalization, 11 proteins were differentially expressed comparing the analysed settings (Table **2**)  Overexpressed proteins in endothelial cells exposed to CKD seraACSL1PRMT5CEBPZDCTN4EIF2AELMO1FKBP5FUBP3GBP4HDAC1HDAC2
Genes (11): ELMO1, PRMT5, FUBP3, ACSL1, EIF2A, HDAC1, FKBP5, CEBPZ, HDAC2, GBP4, DCTN4
